Paper: PMC4547930
Source: Rummagene, which extracts columns of genes from supplementary tables. Genes are given as human symbols even where the study used another organism, and not in the table's order.

Column: v1.xml-Table_1-Gene_Symbol
Genes (80): GSTT1, MT2A, ALOX5, GET3, GAD1, GPX1, CYB5R3, AHR, GPX3, COMT, FBP1, CYP2B6, CES2, CYP2D6, MGST3, GSTM2, BLVRB, CHST1, PON3, MGST1, NOS3, BLVRA, ALDH1A1, GSTA4, CYP2C9, GPX4, SRD5A1, GCKR, GSTM3, SRD5A2, MGST2, CYP1A1, PON2, SMARCAL1, ADH6, CYP2J2, MTHFR, CYP2E1, LPO, GSR, ALOX15, CYP3A5, CYP2C19, ARNT, PON1, ADH1B, CYP19A1, GSTZ1, CYP2C8, SNN, GSTM5, MT3, ALOX12, ADH5, NAT1, HK2, CYP11B2, ADH4, ALAD, GGT1, EPHX1, ADH1C, APOE, CYP2F1, HSD17B1, MARCKS, HSD17B2, NQO1, GPX2, HSD17B3, MPO, PKM, PKLR, FAAH, CYP17A1, NAT2, GPX5, GSTA3, GSTP1, GPI

Column: v1.xml-Table_2-Gene_Symbol
Genes (84): ABCF1, ABCC3, SLCO1B3, SLC38A2, ABCC10, SLC15A1, SLC7A8, SLC19A1, SLC29A2, SLC10A1, SLC10A2, ABCA2, ABCB5, SLC3A2, SLC16A1, SLC22A7, SLC22A3, SLC25A13, SLC28A2, ABCC12, ATP7A, SLC2A1, SLCO2A1, SLC7A11, AQP7, SLC31A1, ABCC1, ABCC6, SLC15A2, SLC19A2, SLC7A7, SLC16A3, ABCC4, VDAC1, ABCA4, AQP1, ABCA1, SLC7A6, SLC3A1, MVP, ABCB4, SLC22A9, ABCA12, ATP7B, SLC22A2, ABCA13, SLC7A9, ATP6V0C, SLC38A5, SLC16A2, SLC28A3, SLC29A1, SLCO2B1, ABCC11, ABCA3, SLC2A2, ABCD3, ABCC2, SLC22A8, ABCB11, SLCO1B1, TAP1, AQP9, SLC5A1, SLC5A4, ABCA9, SLCO1A2, SLCO3A1, SLC2A3, SLC22A1, ABCC5, SLCO4A1, ABCD4, TAP2, ABCB1, ABCB6, ABCG8, SLC7A5, SLC22A6, SLC28A1, VDAC2, SLC19A3, ABCD1, ABCG2
